Paper: PMC11822086
Gene lists read by software from the paper's tables and supplementary files (Rummagene). Names were converted to human gene symbols, whatever the organism studied; row order is not kept.

Column: JEBM-18-0-s001.docx-5-
Genes (13): PSMD1, RPS13, RPS15, RPS16, RPS17, RPS18, RPS19, RPS20, RPS21, RPS23, RPS24, RPS25, RPS5
